Paper: PMC7093549 (part 6 of 6)
Gene lists read by software from the paper's tables and supplementary files (Rummagene). Names were converted to human gene symbols, whatever the organism studied; row order is not kept.

Column: 41598_2020_62279_MOESM2_ESM.xlsx-ST32-Supplementary_Table_32_Validated_oncogenic_mutations_in_the_OncoOmics_BC_relevant_genes_according_to_the_Cancer_Genome_Interpreter
Caption: Supplementary Dataset
Genes (14): ATM, BARD1, BRCA1, BRCA2, BRIP1, CDH1, CHEK2, ERBB2, ESR1, KRAS, PALB2, PIK3CA, PTEN, TP53

Column: 41598_2020_62279_MOESM2_ESM.xlsx-ST33-Supplementary_Table_S33_Pathogenic_germline_variants_in_the_OncoOmics_BC_relevant_genes_according_to_the_Pan-Cancer_Atlas_project; 41598_2020_62279_MOESM2_ESM.xlsx-ST33-Unnamed_19; 41598_2020_62279_MOESM2_ESM.xlsx-ST33-Unnamed_20
Caption: Supplementary Dataset
Genes (22): AR, ATM, ATR, BARD1, BLM, BRCA1, BRCA2, BRIP1, BUB1B, CDKN2A, CHEK2, EPCAM, GJB2, MAX, NF1, PALB2, PMS2, POLE, PTPN11, RAD51C, RECQL, TP53

Column: 41598_2020_62279_MOESM2_ESM.xlsx-ST34-Unnamed_12
Caption: Supplementary Dataset
Genes (33): ABO, ADCY3, ADSS1, AHRR, AMFR, ASTN2, ATXN1, BCL2L11, CDKAL1, CNTNAP1, CREB5, CUX1, ESRRG, FOXP1, GAREM1, GIPR, GRHL1, HELQ, HIVEP3, HSPA4, KANSL1, KLHDC7A, L3MBTL3, LMX1B, MCM8, NREP, PHLDA3, PIDD1, PLA2G6, TRIM46, VGLL3, XRCC6, ZBTB38

Column: 41598_2020_62279_MOESM2_ESM.xlsx-ST35-Unnamed_1
Caption: Supplementary Dataset
Genes (7): AR, BRCA1, BRCA2, ERBB2, ESR1, PIK3CA, PTEN

Column: 41598_2020_62279_MOESM2_ESM.xlsx-ST36-Supplementary_Table_36_Clinical_annotations_on_breast_cancer_according_to_the_PharmGKB_database
Caption: Supplementary Dataset
Genes (70): ABCB1, ABCC2, ABCC4, ABCG2, AKR1C3, ALDH1A1, ALDH3A1, ATM, BARD1, CBR1, CBR3, CCNK, CYP19A1, CYP1A1, CYP1B1, CYP2A6, CYP2B6, CYP2C19, CYP2C8, CYP2D6, CYP3A4, DPYD, E2F7, ECT2L, EDN1, EPHA5, ERBB2, ERBB3, ERCC1, ERCC2, ESR1, ESR2, FCGR2A, FCGR3A, FGFR4, FOXO1, GNL3, GSTP1, HMMR, INSR, IRS1, MAP4K4, MDM4, NCOA1, NOS1, NOS3, NQO1, NQO2, PERP, PIGB, PIK3R1, PIK3R2, PPP2R5D, RNF8, RRAS2, RRM1, SLC22A16, SLC29A1, SLCO1B1, SOD2, TNFRSF11B, TNFSF11, TOP2A, TP53, TP53AIP1, TUBB1, UGT1A4, VEGFA, XRCC1, ZNF423

Column: 41598_2020_62279_MOESM2_ESM.xlsx-S37-Unnamed_3
Caption: Supplementary Dataset
Genes (28): ADGRG6, AKT1, BPIFB2, CBFB, CDH1, CTCF, DUSP12, FOXA1, GATA3, HOXB5, KMT2C, LEPROTL1, MAP2K4, MAP3K1, NCOR1, NOTCH2, PCF11, PIK3CA, PIK3R1, PLEKHS1, PRDX2, PRELID3B, PTEN, SF3B1, SMAD4, TBC1D12, TP53, VSTM2L

Column: 41598_2020_62279_MOESM2_ESM.xlsx-ST38-Unnamed_5; 41598_2020_62279_MOESM2_ESM.xlsx-ST38-Unnamed_6; 41598_2020_62279_MOESM2_ESM.xlsx-ST38-Unnamed_24
Caption: Supplementary Dataset
Genes (51): BRCA1, BRCA2, BRINP1, C16orf95, COL4A3, COL8A1, DCTN5, EEF1AKMT1, EHBP1L1, ERBB2, ESR1, FAF1, FUT8, GK5, ITPR1, KCNMB3, KIF20B, KREMEN1, KRTAP9-2, KRTAP9-3, KRTAP9-4, KRTAP9-6, KRTAP9-7, KRTAP9-8, KRTAP9-9, LAX1, MERTK, MIEN1, MTMR11, N4BP2L1, NOL4L, NPAT, OAS1, PALB2, PIK3CA, PTEN, RPH3A, RPS6KB1, SF3B4, SLC4A7, SPSB4, SSBP2, SYNE1, TANGO6, TBCK, TERT, TNS1, TUBD1, VMP1, XPNPEP3, ZAR1L

Column: 41598_2020_62279_MOESM2_ESM.xlsx-ST39-Unnamed_1
Caption: Supplementary Dataset
Genes (22): AKT3, AR, BRCA1, BRCA2, CDH1, ERBB2, ESR1, FGF3, FGF4, FGFR1, FGFR2, GATA3, INPP4B, JAK2, NF2, NOTCH1, NOTCH2, PDPK1, PIK3CA, PTEN, TOP2A, TP53
